Paper: PMC7401461
Gene lists read by software from the paper's tables and supplementary files (Rummagene). Names were converted to human gene symbols, whatever the organism studied; row order is not kept.

Column: iovs-61-3-10_s001.xlsx-Sheet1-SRY
Caption: Institute (Shenzhen, China) for this study. It contained the exon sequences of 792 genes (**Supplementary Table S1**)  Supplement 1
Genes (785): ABCA3, ABCA4, ABCB6, ABCC2, ABCC6, ABHD12, ABHD5, ACBD5, ACD, ACO2, ACTA1, ACTA2, ACTB, ACTG1, ACVRL1, ADAM9, ADAMTS10, ADAMTS17, ADAMTS18, ADAMTSL4, ADAR, ADGRA3, ADGRV1, ADIPOR1, AFG3L2, AGBL5, AGK, AGPS, AGRN, AGXT, AHI1, AIPL1, ALDH18A1, ALDH1A3, ALDH3A2, ALMS1, ANAPC1, ANO10, ANO5, ANTXR1, AP3B1, AP4M1, AP5Z1, APC, APTX, ARL13B, ARL2BP, ARL3, ARL6, ARMS2, ARSB, ARSL, ASAH1, ASB10, ASPM, ASRGL1, ATF6, ATL1, ATM, ATP13A2, ATP1A3, ATP2C1, ATP6V0A2, ATP7A, ATP7B, ATXN10, ATXN7, AUH, B3GALNT2, B3GLCT, B4GALNT1, B4GAT1, B9D1, BAP1, BBIP1, BBS1, BBS10, BBS12, BBS2, BBS4, BBS5, BBS7, BBS9, BCOR, BEST1, BFSP1, BFSP2, BLM, BLOC1S3, BLOC1S6, BMP4, BRAF, C19orf12, C1QTNF5, C2, C3, C9, CA4, CABP4, CACNA1F, CACNA2D4, CAPN3, CAPN5, CAV1, CAV3, CBS, CC2D2A, CCM2, CDH23, CDH3, CDHR1, CDK5RAP2, CEP135, CEP152, CEP164, CEP250, CEP290, CEP41, CERKL, CFAP410, CFAP418, CFB, CFH, CFI, CFL2, CHAT, CHD7, CHM, CHMP1A, CHMP4B, CHN1, CHRDL1, CHRNG, CHST6, CIB2, CISD2, CLCN7, CLN3, CLN5, CLN6, CLN8, CLRN1, CNBP, CNGA1, CNGA3, CNGB1, CNGB3, CNNM4, CNTN1, COASY, COL11A1, COL11A2, COL18A1, COL2A1, COL3A1, COL4A1, COL4A4, COL4A5, COL6A1, COL6A2, COL6A3, COL8A2, COL9A1, COL9A2, COLEC11, COLQ, COX10, COX15, COX7B, CPAP, CPLANE1, CRB1, CREBBP, CRPPA, CRX, CRYAA, CRYAB, CRYBA1, CRYBA2, CRYBA4, CRYBB1, CRYBB2, CRYBB3, CRYGB, CRYGC, CRYGD, CRYGS, CSPP1, CST3, CTC1, CTDP1, CTNNA1, CTSA, CTSD, CTSF, CUBN, CX3CR1, CYLD, CYP1B1, CYP27A1, CYP2U1, CYP4V2, CYP7B1, DAG1, DBH, DCN, DDHD2, DDX59, DHCR7, DHDDS, DHODH, DHX38, DMD, DMPK, DNA2, DNAJC19, DNAJC5, DNM2, DOK7, DRAM2, DRD5, DTHD1, DTNBP1, DUX4, DYSF, EBP, EDARADD, EDN3, EDNRB, EEF2, EFEMP1, EFEMP2, ELOVL4, ELP1, EMC1, EMD, EP300, EPG5, EPHA2, ERCC1, ERCC2, ERCC3, ERCC6, ERCC8, ERLIN2, ESCO2, EXOSC2, EXOSC3, EYS, FA2H, FAH, FAM161A, FBLN5, FBN1, FBN2, FGF10, FGFR1, FGFR2, FGFR3, FHL1, FKRP, FKTN, FLNA, FLVCR1, FMR1, FOXC1, FOXE3, FOXL2, FRAS1, FREM1, FREM2, FRMD7, FSCN2, FTL, FUCA1, FYCO1, FZD4, GABRB1, GALC, GALE, GALK1, GALNS, GALT, GBA1, GBA2, GCM2, GCNT2, GDF2, GDF3, GDF6, GFAP, GFER, GJA1, GJA3, GJA8, GJB2, GLB1, GM2A, GMPPB, GNAS, GNAT1, GNAT2, GNB3, GNPAT, GNPTG, GNS, GP1BA, GPR143, GPR179, GRHPR, GRIP1, GRK1, GRM6, GRN, GUCA1A, GUCA1B, GUCY2D, GUSB, HARS1, HCCS, HDAC8, HESX1, HEXA, HFE, HGD, HGSNAT, HK1, HMCN1, HMGB3, HMX1, HOGA1, HPD, HPS1, HPS3, HPS4, HPS5, HPS6, HSF4, HSPD1, HSPG2, HTRA1, HYAL1, HYCC1, IARS2, IDH3B, IDS, IDUA, IFT140, IFT172, IFT27, IFT38, IGBP1, IKBKG, IMPDH1, IMPG1, IMPG2, INPP5E, INVS, IQCB1, IRF6, ITGA2B, ITGA7, ITGB3, ITM2B, ITPR1, JAG1, JAM3, KCNC3, KCND3, KCNH2, KCNJ10, KCNJ13, KCNJ2, KCNQ1, KCNV2, KCTD7, KDM6A, KERA, KIAA1549, KIF11, KIF1A, KIF21A, KIF5A, KIF7, KIFBP, KIT, KIZ, KLHL7, KMT2D, KRAS, KRT12, KRT3, LAMA1, LAMA2, LAMA3, LAMB2, LAMB3, LAMC2, LARGE1, LCA5, LCAT, LIM2, LMNA, LMX1B, LONP1, LOXL1, LRAT, LRIT3, LRMDA, LRP5, LRPAP1, LTBP2, LTBP4, LYST, LZTFL1, MAB21L2, MAF, MAK, MAN2B1, MANBA, MAP2K1, MAPKAPK3, MAPT, MARS2, MC1R, MCOLN1, MCPH1, MERTK, MFN2, MFRP, MFSD8, MID1, MIP, MITF, MKKS, MKS1, MLPH, MMACHC, MPZ, MRE11, MSH2, MSMO1, MSTN, MT-ATP6, MT-ND1, MTM1, MTPAP, MTRFR, MTTP, MVK, MYH11, MYH7, MYLK, MYO7A, MYOC, MYOT, NAA10, NAGLU, NBAS, NDP, NEB, NEK2, NEU1, NEUROD1, NF2, NFIX, NHP2, NHS, NIPA1, NIPBL, NMNAT1, NOD2, NOP10, NOTCH2, NPC1, NPC2, NPHP1, NPHP3, NPHP4, NR2E3, NR2F1, NRAS, NRL, NSD1, NTF4, NYX, OAT, OCA2, OCRL, OFD1, OPA1, OPA3, OPN1LW, OPN1MW, OPN1SW, OPTN, OR2W3, OSTM1, OTX2, P3H2, PABPN1, PANK2, PAX2, PAX3, PAX6, PCARE, PCDH15, PCYT1A, PDE6A, PDE6B, PDE6C, PDE6G, PDE6H, PDK3, PDZD7, PEX1, PEX10, PEX11B, PEX12, PEX13, PEX14, PEX16, PEX2, PEX26, PEX5, PEX6, PEX7, PGK1, PHF6, PHOX2A, PHYH, PIGL, PIK3R1, PIKFYVE, PITPNM3, PITX2, PITX3, PKP1, PLA2G5, PLA2G6, PLEC, PLG, PLK4, PLOD1, PNPLA6, POC1B, POLG, POLG2, POLR1C, POMGNT1, POMGNT2, POMK, POMT1, POMT2, PORCN, PPT1, PRCD, PRDM13, PRDM5, PRIMPOL, PRKCG, PRKG1, PROM1, PRPF3, PRPF31, PRPF4, PRPF6, PRPF8, PRPH2, PRPS1, PRSS56, PRX, PTCH1, PTCH2, PTH, PTPN11, PXDN, PYCR1, RAB18, RAB27A, RAB28, RAB3GAP1, RAB3GAP2, RAD21, RAF1, RARB, RARS2, RAX, RAX2, RB1, RBP3, RBP4, RCBTB1, RD3, RDH11, RDH12, RDH5, RECQL4, REEP1, RGR, RGS9, RGS9BP, RHO, RIMS1, RLBP1, RNASEH1, ROBO3, ROM1, RP1, RP1L1, RP2, RP9, RPE65, RPGR, RPGRIP1, RPGRIP1L, RRM2B, RS1, RTN2, RTN4IP1, RXYLT1, RYR1, SAG, SALL1, SALL4, SCN4A, SDCCAG8, SELENON, SEMA3E, SEMA4A, SEPSECS, SETX, SF3B4, SGCA, SGCB, SGCD, SGCG, SHH, SHOX, SIL1, SIX6, SLC16A12, SLC24A1, SLC24A5, SLC25A4, SLC25A46, SLC26A4, SLC2A10, SLC33A1, SLC45A2, SLC4A11, SLC4A4, SLC7A14, SLITRK6, SMAD3, SMC1A, SMOC1, SMPD1, SNAI2, SNRNP200, SNX10, SOD2, SOS1, SOX10, SOX2, SPATA7, SPG11, SPG7, SPINK5, SPP2, SPTBN2, STIL, STK11, STRA6, STS, SURF1, SYNE1, SYNE2, SYT14, TACO1, TACSTD2, TAT, TBC1D20, TBX1, TCAP, TCF4, TCIRG1, TCOF1, TCTN1, TCTN2, TCTN3, TDRD7, TEAD1, TERT, TFAP2A, TFAP2B, TGFB2, TGFB3, TGFBI, TGFBR1, TGFBR2, TGM6, TIMM8A, TIMP3, TINF2, TLR1, TLR2, TLR4, TMEM126A, TMEM138, TMEM216, TMEM231, TMEM237, TMEM67, TNFRSF11A, TNFSF11, TNNT1, TNXB, TOPORS, TP63, TPM2, TPM3, TPP1, TREX1, TRIM32, TRIM37, TRNT1, TRPM1, TRPV4, TSC1, TSC2, TSEN2, TSEN34, TSEN54, TSPAN12, TTBK2, TTC21B, TTC8, TTLL5, TTN, TTPA, TTR, TUB, TUBA8, TUBB3, TUBGCP4, TUBGCP6, TULP1, TWIST1, TYR, TYRP1, UBIAD1, UCHL1, UNC119, UROD, USH1C, USH1G, USH2A, VAX1, VCAN, VHL, VIM, VRK1, VSX1, VSX2, WASHC5, WDPCP, WDR19, WDR36, WFS1, WHRN, WRAP53, WRN, WWOX, XPA, XPC, ZEB1, ZFYVE26, ZFYVE27, ZNF335, ZNF408, ZNF423, ZNF469, ZNF513, ZNF644
